Paper: PMC8315844
Gene lists read by software from the paper's tables and supplementary files (Rummagene). Names were converted to human gene symbols, whatever the organism studied; row order is not kept.

Column: BMRI2021-9984112.nxml--Gene_name
Caption: for 5 s and 60°C for 34 s. The primer sequences are shown in **Table 1**  Primer sequences used for qRT-PCR analysislncRNAENST00000607286ReverseENST00000449500GAPDHmiRNAmiR-486-3pRTmiR-1908-3pmiR-625-5pU6mRNATREX2B3GNT1SLC9A7ZNF704STC2WWC3WDR35DYRK2KLF13KDM4BHELZ2MAN1A1CPDDPY19L1PPP1R3GCAMSAP3ZSWIM5ANO4
Genes (19): MAN1A1, CAMSAP3, ANO4, KDM4B, TREX2, WDR35, DPY19L1, STC2, PPP1R3G, ZSWIM5, SLC9A7, KLF13, CPD, WWC3, POMT1, DYRK2, HELZ2, GAPDH, ZNF704
